Paper: PMC4291841
Source: Rummagene, which extracts columns of genes from supplementary tables. Genes are given as human symbols even where the study used another organism, and not in the table's order.

Column: v1.xml-Table_3-Unnamed_0
Genes (5): CYP19A1, ESR1, HSD17B2, PGR, SHBG
